Paper: PMC9981930
Source: Rummagene, which extracts columns of genes from supplementary tables. Genes are given as human symbols even where the study used another organism, and not in the table's order.

Column: main.nxml--Description
Caption: cells, Tfh cells, Th17 cells, Tregs and exhausted T cells in LUAD and LUSC (**Table 3**)  Correlation analysis between SLC2A10 expression level and related genes and markers of immune cells in TIMERCorCD8+ T cellCD8BT cell (general)CD3ECD2B cellCD79AMonocyteCD115(CSF1R)TAMCD68IL10M1 MacrophageIRF5COX2(PTGS2)M2 MacrophageVSIG4MS4A4ANeutrophilsCD11b(ITGAM)CCR7Natural Killer cellKIR2DL3KIR2DL4KIR3DL1KIR3DL2KIR3DL3KIR2DS4Dendritic cellHLA-DQB1HLA-DRAHLA-DPA1BDCA-1(CD1C)BDCA-4(NRP1)CD11c(ITGAX)Th1STAT4STAT1IFN-γ(IFNG)TNF-α(TNF)Th2STAT6STAT5AIL13TfhIL21Th17IL17ATregCCR8STAT5BTGFβ(TGFB1)T cell exhaustionCTLA4LAG3TIM-3(HAVCR2)GZMB
Genes (33): LAG3, CD8B, STAT5B, STAT6, HLA-DQB1, CTLA4, CD79A, GZMB, KIR3DL2, KIR2DL4, CD68, IL13, CD8A, HLA-DPA1, CD3E, IL17A, IL21, KIR3DL3, CCR8, MS4A4A, STIM1, KIR2DL3, STAT1, STAT4, KIR2DS4, HLA-DRA, KIR3DL1, CCR7, STAT5A, VSIG4, IL10, IRF5, CD2
